Paper: PMC6901453
Source: Rummagene, which extracts columns of genes from supplementary tables. Genes are given as human symbols even where the study used another organism, and not in the table's order.

Column: 41525_2019_Article_104.nxml--Gene_RefSeq_accession
Genes (6): PARN, RPL11, RPS19, GATA2, RPL5, RBM8A
